Paper: PMC9032390
Source: Rummagene, which extracts columns of genes from supplementary tables. Genes are given as human symbols even where the study used another organism, and not in the table's order.

Column: ijms-23-04436.nxml--Symble
Caption: screened out the top 10 hub genes with the MCC method of cytoHubba Plug-in (**Table 1**)  Top 10 hub genes of turquoise module screened out by CytoscapeTOP2ARRM2KIF20ACCNB2KIF23
Genes (5): BUB1B, CCNA2, DLGAP5, KIF11, TPX2

Column: ijms-23-04436.nxml--Symble_1
Caption: screened out the top 10 hub genes with the MCC method of cytoHubba Plug-in (**Table 1**)  Top 10 hub genes of turquoise module screened out by CytoscapeTOP2ARRM2KIF20ACCNB2KIF23
Genes (5): CCNB2, KIF20A, KIF23, RRM2, TOP2A
